Paper: PMC7694846
Gene lists read by software from the paper's tables and supplementary files (Rummagene). Names were converted to human gene symbols, whatever the organism studied; row order is not kept.

Column: JVIM-34-2438.nxml--Gene
Caption: A total of 89 8**1**  Variants with a high predicted effect on protein structure based on Ensembl IMPACT rating identified in one domestic short hair catDIMT1BPIFB6ITPRIPL1LOC101099214SEC61A2MKXACTRT2RPL5RBMS1STX12LOC101100590ITGA2B
Genes (10): ACTRT2 BPIFB6 DIMT1 ITGA2B ITPRIPL1 MKX RBMS1 RPL5 SEC61A2 STX12

Column: JVIM-34-2438-s001.docx-0-Gene
Caption: of which 517 variants in 383 genes met the filtering criteria described above (Table **S1**)  Supplemental Table 1 Variants that are either heterozygous or homozygous in our affected shorthair domestic cat when compared to 194 control samples that are wildtype  Click here for additional data file
Genes (370): A2M ABCC3 ABI2 ACTRT2 ACTRT3 ADAM17 ADCY5 ADCY9 ADGRF1 AK1 ALDH1A1 ALDOA ALG12 ALKBH5 ALOX12 ALPK1 ANKRD49 ANKS1B ANPEP ANXA1 APAF1 APBA2 APH1A APOL6 APPBP2 AQP4 ARHGAP45 ARMC9 ASB2 ASIC4 ASL ATAD5 ATG2A ATOH8 B3GALNT2 B3GNT7 B4GALT3 BACH1 BARD1 BCL9 BIN2 BLZF1 BNIP5 BPIFB6 BRD1 BTC C11orf97 C1S C1orf115 C1orf198 CACNG5 CAMSAP1 CATSPERG CBX3 CCDC149 CCDC180 CCDC93 CDK15 CELSR1 CEP135 CFAP99 CHADL CHL1 CHRNA1 CLINT1 CLIP3 CLK4 COL7A1 CR1L CRCP CREBBP CRY1 CTBP1 CTIF CTLA4 CUX1 CWF19L1 DAB2IP DDRGK1 DDX17 DIMT1 DIPK1A DLK1 DMRT3 DNAAF4 DNAAF9 DPF1 DPY19L1 DPY19L4 DTHD1 DYDC2 DYNC1LI2 EEPD1 EIF1AX ELP2 ELP6 ERCC4 ESRP1 ETV3 EVI5 EXO1 EXOC1 EXPH5 FAAP24 FAM117B FAM168B FAM8A1 FAT1 FAT4 FBH1 FBN2 FBXL4 FBXO46 FBXW10B FBXW2 FNDC1 GADD45A GAPDH GAS2L3 GDA GFM1 GIT2 GNAL GNG14 GNPDA2 GNRH2 GRM3 GSK3B GSTT4 GTF2A1 GTPBP4 GUSB HACL1 HAUS6 HERC4 HFE HOXA6 HOXC13 HYAL3 HYOU1 ICOS IHO1 IL36R INHA INPP5A INPP5K INTS8 ISOC1 ITGA2B ITGAM ITGAX ITPRIPL1 JAKMIP2 KCND3 KCNJ5 KCNK7 KCNT1 KCTD5 KDM4B KIF5B KIF7 KIFC3 KLHDC7B KLHL26 LAMA3 LAMC3 LETMD1 LIMCH1 LMOD2 LMX1A LRP1 LRRC2 LRRC28 LVRN LY6E LYNX1 LZTS3 MAJIN MAN2B1 MAP7D1 MAP7D2 MARCO MBIP MBP MCM4 MECOM MFSD1 MINDY3 MKX MLC1 MMEL1 MOSPD1 MOV10L1 MPZL3 MRAS MRE11 MST1 MST1R MTF2 MYNN NACC2 NAIF1 NAT10 NDRG4 NDST2 NECTIN3 NF2 NKX2-1 NLRC3 NME9 NMUR1 NR1D2 OBSL1 OLFM1 ORMDL3 OSTC OTOGL PANK2 PCDH10 PCDH20 PDGFRB PEX11A PEX5 PFKFB4 PIH1D2 PLCB1 PLXNB2 POFUT4 POLR1A POLRMT POU6F1 PPP1CA PPP1R9A PPP2CB PPP2R5E PRRX1 PRSS53 PTK2B PTPN11 PTPN23 PTPRQ PWWP2A QRFPR QRICH1 R3HDM1 RAD21L1 RAD51AP2 RASGEF1B RASL11A RBBP8NL RBM47 RBMS1 RDH14 RELA RHBDD2 RHOD RNF10 RNF144A RPL5 RPS20 RPS6KB2 RUVBL1 RWDD1 SCG5 SCN9A SCRN1 SCUBE1 SCYL3 SDC1 SDR9C7 SEC24C SEC61A1 SEC61A2 SEMA3F SERPINE1 SERPINI1 SGIP1 SHISA5 SHROOM3 SIAH2 SLC12A6 SLC13A1 SLC25A25 SLC37A4 SLC38A12 SLC39A8 SLC75A1 SLC9A9 SLCO2A1 SLF1 SORBS1 SPEGNB SPINK7 SPRED2 SRL SRSF3 ST3GAL4 STEAP2 STK11IP STOML1 STRADA STX12 SULT4A1 SUMF2 SYCP2 SYNGR3 SYNPO2 SYNPO2L SYT1 SYT12 TAGLN2 TBC1D16 TBC1D24 TBK1 TECTA TEDC1 TFAP2B TFCP2 TICRR TIFA TKT TLR5 TMEM184A TMEM214 TMEM233 TMEM89 TMX4 TNS1 TOM1 TOPAZ1 TOX TRAF3IP2 TREM2 TREX1 TRIM56 TRIM72 TSEN34 TSPAN3 TTC13 TTC34 TUFM TUSC2 UBA7 UEVLD UPK2 USP24 USP8 UTRN VKORC1 VKORC1L1 VPS33B VPS8 VSNL1 WASF3 WDR6 WDR70 WFS1 WWTR1 YOD1 ZC3H18 ZC3H7B ZNF142 ZNF202 ZNF248 ZNF281 ZNF285 ZNF445 ZNF568 ZNF598 ZNF792
